Paper: PMC7438524
Gene lists read by software from the paper's tables and supplementary files (Rummagene). Names were converted to human gene symbols, whatever the organism studied; row order is not kept.

Column: 41419_2020_2907_MOESM4_ESM.docx-0-Gene_names
Caption: on the LightCycler-480 (Roche, CA, USA). The primers list is shown in Supplementary Table **S1**  Supplementary Table S1
Genes (14): AKR1C1, CRYZ, GCLC, GCLM, GPX2, HMOX1, IL6, MAP1LC3B, NQO1, POR, SLC3A1, SOD1, SOD2, TXN
